Paper: PMC6321466
Gene lists read by software from the paper's tables and supplementary files (Rummagene). Names were converted to human gene symbols, whatever the organism studied; row order is not kept.

Column: pharmaceutics-10-00247.nxml--Formulation
Caption: formulation (a total of 100 mg), shown in Figure 1, and Table 1 and **Table 2**  Physical properties according to representative formulationsFLF1F2F3F4F5F6F7F8F9
Genes (8): F8, F5, F7, F2, FLT3LG, F3, F9, ATP5PF
